Paper: PMC7847363
Gene lists read by software from the paper's tables and supplementary files (Rummagene). Names were converted to human gene symbols, whatever the organism studied; row order is not kept.

Column: jbm-12-21.nxml--Target
Caption: ICPs, FLT3 inhibitors, as well as isocitrate dehydrogenase (IDH) inhibitors and studies are ongoing (**Table 1**)  Some of the Ongoing Trials Evaluating Various Targets for Post-Allogeneic Stem Cell Transplantation StrategiesFLT3TP53HhDNMTBCL-2HDACIDH2IL-15
Genes (6): IL15, TP53, IDH2, DNMT1, HDAC9, FLT3
